Paper: PMC13572002
Source: Rummagene, which extracts columns of genes from supplementary tables. Genes are given as human symbols even where the study used another organism, and not in the table's order.

Column: mmc1.docx-8-Prescription
Genes (6): ATP5PF, F2, F3, F5, F7, F8
